Paper: PMC8376770
Source: Rummagene, which extracts columns of genes from supplementary tables. Genes are given as human symbols even where the study used another organism, and not in the table's order.

Column: v1.xml-Table_3-Unnamed_0
Genes (28): CALM2, CHUK, ELK1, ETS1, FGFR2, FGFR3, GNG10, GNG2, IKBKB, MAP2K1, MAPK9, MET, MRAS, NGF, PDGFA, PIK3CA, PLA2G2D, PLA2G4E, PLCE1, RALA, RAPGEF5, RASA3, RASSF1, RGL2, RRAS2, SHC4, SYNGAP1, ZAP70

Column: v1.xml-Table_4-Unnamed_0
Genes (19): FGF22, GNB3, GNG7, MAPK10, NGF, PAK5, PIK3CD, PLA2G2D, PLCG2, PRKCB, RASA3, RASAL3, RASGRP2, RASSF5, REL, RRAS2, SYNGAP1, VEGFC, ZAP70
